Paper: PMC4804293
Source: Rummagene, which extracts columns of genes from supplementary tables. Genes are given as human symbols even where the study used another organism, and not in the table's order.

Column: srep23161-s3.xls-Table_S3-Unnamed_14
Caption: Supplementary Table S2
Genes (42): ACSM2A ASB3 CAMKMT CDH18 DPP6 EPHB3 FHIT GDAP1L1 GRIK4 GRM7 IGLL1 ITGB8 ITM2C KCNIP3 KCNJ12 KPNA6 LCT LHX9 LIPF MAP2 MATN2 ME3 MERTK MRPL48 MSMB NETO1 NLGN1 NRG3 PLCB1 PRAME PRKN RBFOX1 REEP1 RNF220 ROBO4 SCMH1 SHISA9 SHROOM3 SIRPB1 SLC71A2 TADA1 UEVLD
